Paper: PMC11659572
Source: Rummagene, which extracts columns of genes from supplementary tables. Genes are given as human symbols even where the study used another organism, and not in the table's order.

Column: 43856_2024_700_MOESM2_ESM.pdf-0-P1
Genes (7): ANPEP CD33 CD34 CD7 KIT NCAM1 PTPRC

Column: 43856_2024_700_MOESM2_ESM.pdf-0-P2
Genes (7): ANPEP CD19 CD22 CD34 FUT4 KIT PTPRC

Column: 43856_2024_700_MOESM2_ESM.pdf-0-P3
Genes (6): ANPEP CD14 CD34 CD36 KIT PTPRC

Column: 43856_2024_700_MOESM2_ESM.pdf-0-P4
Genes (7): ANPEP CD2 CD33 CD34 KIT PROM1 PTPRC
